Paper: PMC11481340
Gene lists read by software from the paper's tables and supplementary files (Rummagene). Names were converted to human gene symbols, whatever the organism studied; row order is not kept.

Column: 12885_2024_12991_MOESM1_ESM.docx-0-Name
Genes (6): H2AX, BCL2, RAD51, GAPDH, POLD2, BAX
